Gene lists read by software from the paper's tables and supplementary files (Rummagene). Names were converted to human gene symbols, whatever the organism studied; row order is not kept.

Genes (27): CEBPA SPI1 AR NR1H3 NR2F2 PPARG SRF RXRA XBP1 CEBPB PEBP1 MAFB PPARA ONECUT1 FOXA2 AHR SPZ1 HNF1A NR1H4 NR3C1 GATA4 HNF4A TFAP2C TFAP2A GATA6 NR5A2 FOXA1
Column: gb-2013-14-10-r117-S5.xlsx-Supplemental_Table_3-Transcription_factors_known_to_be_relevant_for_liver_function
Caption: enhancers were located within introns (for the genes TBX6, SERINC2, TF, ARAP1, STARD10, and GPRC**5**)  Additional file 5: Table S4A list of transcription factors known to be relevant for liver function  Click here for file

Paper: PMC3983659
